Paper: PMC7900555
Source: Rummagene, which extracts columns of genes from supplementary tables. Genes are given as human symbols even where the study used another organism, and not in the table's order.

Column: Table_3.XLSX-Supplementary_Table_S3-Unnamed_2
Caption: five drug responses, and 44 rare diseases (Supplementary Figure 1 and Supplementary Tables 2, **3**)  Click here for additional data file
Genes (71): ABCC4, ABCC8, AGL, AGPAT2, AGT, APC, APOB, APOE, ATL1, ATP6V0A2, AVPR2, BCKDHB, CD244, CFTR, CHI3L1, CHRNA3, CLCN1, COL11A1, CPT1B, CTNS, CXCL16, CYP1B1, DHCR7, EBP, ERCC6, ESR1, FADS1, FANCA, FBLN5, FGB, FTO, GABBR2, GALT, GBA1, GJB6, GLA, GLT6D1, GRIK3, GRM2, HFE, HOXB1, IL23R, KCNQ1, LMNA, LYST, MAN2B1, MCOLN1, MEFV, MMUT, MTHFR, MYC, NGFR, NPSR1, PEX1, PEX7, PHYH, RYR1, SERPINA1, SLC26A2, SLC26A4, SLC2A1, SOX9, SPAST, STAT3, TARDBP, TH, TPH2, UBA1, UMOD, USH2A, VWF
